Gene lists read by software from the paper's tables and supplementary files (Rummagene). Names were converted to human gene symbols, whatever the organism studied; row order is not kept.

Genes (49): OIP5 RUMY2 CCNB2 RAD51 ASF1B FANCG CDCA5 CDC20 NCAPG FEN1 RAD54L GINS1 EXO1 NUF2 MCM7 KIF18B KIFC1 PTTG1 CCNF CHAF1B FANCD2 SKA3 KIF4A CDC25C CENPA ZWINT DTL CENPM HJURP MYBL2 AURKB CDCA3 SPC25 FANCI MCM10 KIF2C TEDC2 CDT1 CDK1 TROAP MCM2 CDC45 CDC6 TPX2 NDC80 E2F1 SKA1 PLK1 ORC1
Column: fgene-13-778850.nxml--Correlated_gene
Caption: pathways were determined using the top 50 co-expressed genes (r > 0.75, p-value <0.05, **Table 1**)  Gene positively correlated with TK1 mRNA expression in the PRAD dataset (Top 50 ranked by Spearman’s correlation coefficient)MCM2GINS1CDCA5KIF2CTROAPCDC20CDC45RAD54LCHAF1BSPC25CDT1ZWINTKIFC1NCAPGFANCGOIP5RAD51FEN1EXO1KIF4ACDC6KIF18BCCNB2NDC80CENPMTPX2HJURPMYBL2E2F1SKA1FANCINUF2CENPASKA3CDCA3FANCD2DTLMCM10TEDC2CDK1CCNFMCM7ORC1ASF1BFAM72BPLK1PTTG1AURKBCDC25C

Genes (8): CDCA5 AURKB GAPDH KIF2C CDC20 CCNB2 CENPM TK1
Column: Table5.DOCX-0-Gene
Caption: Click here for additional data file

Paper: PMC9086852
